Paper: PMC5071887 (part 8 of 12)
Gene lists read by software from the paper's tables and supplementary files (Rummagene). Names were converted to human gene symbols, whatever the organism studied; row order is not kept.

Column: srep35270-s5.xls-cervix_0_1_IMR90-Gene
Caption: Supplementary Table 1-4
Genes (2287): AGAP2 SARM1 RHCE ADGRG7 TAF4 MYT1 HGFAC GPBP1 LRIG3 PTPRN2 SIN3A MGAM CEP97 HSD17B4 ASNS DOK6 PIK3C2B ZNF875 CHD6 IRAG1 AMPD3 GCM2 KRT81 CELSR3 NOL8 NOS1AP SUPV3L1 DAPK3 MUC21 SOCS2 BZW2 PSMB8 H2BC1 PGAP2 XYLT1 ITSN2 DCAF4 DEF8 PPP1CC KDM5A KRTAP9-8 COPS2 HMGXB4 PSEN2 SLC35H1 BICD2 LAMA1 HOXC5 IQCH ECPAS SPATA4 SPAG8 ADAMTS16 PMFBP1 ADAMTSL4 AURKA CASKIN1 DSG3 DTNBP1 DCAF5 SPIC LCT PPP1R12B ERP29 TMEM59L TMEM131 SFI1 BTC INTS15 KY AKNAD1 H2BC26 SEMA3A ETV5 ZNF395 ZNF780A FOXRED2 TXLNB NETO1 SLC4A1AP HSD17B11 LCE1D RAB3D C12orf43 PPM1G ACACA NPTN LRRIQ1 RPSA2 OR7E24 NINL KLHDC3 ZNF792 CDS2 CEP85 MS4A14 ZNF431 AGL TUB ZNF703 MAGI3 CUX1 ABCG8 RICTOR PSME3 SLC9A4 LRRC40 MKI67 ACTRT2 TCL1B SEMA4G SLC25A42 PPP1R9A MYG1 ZBTB37 SCEL SLC6A11 KRTAP10-4 FUT3 GIPC3 TUBB3 ARHGEF7 RAN OR2AG2 FOXK1 ZC3H8 STAU2 EIF2S1 LATS1 BCAN COBLL1 FAT4 ZNF511 OR2D2 EMD TNNI3K ERP27 MLLT3 BAZ2B DYSF OIT3 ZCCHC2 PCDHB5 ADCY1 ESCO2 DYRK4 DEDD KRTAP5-7 CXCL16 CHAF1A DCLRE1A BEGAIN TTC29 HNRNPH1 SEPTIN6 ATR PARN PC SEC61A2 PRRG3 PCDHA9 KLF10 AKT3 ABTB1 PCDHAC1 KCNJ8 CCS GTPBP2 KCNA4 APOBEC3B AGMO NBR1 LRP5 DDX52 AMER1 MAP2 NCK1 CD58 MMP27 DCAKD FSD2 FZD7 CARMIL2 ADAMTS9 VWF EGFLAM CEP250 CHD7 PKHD1L1 HMMR SLC12A4 SVEP1 RAP1GDS1 CYB5R2 SPNS1 AFDN OR52N1 TRIP12 ZNF878 LRRN4CL TGOLN2 CCPG1 ADD2 SAMD11 DOCK3 NR2C2AP JAKMIP2 UBE2H CAPS KCNIP1 EIF2B5 TPSD1 H2AC14 CHKB SPSB2 BTBD10 CNNM4 TTF2 SHROOM3 RALGPS2 PFKL TP73 PERP ERC1 HLA-DMB NF1 SGSM3 RPS6KA2 RTL3 TBC1D8 ABCC5 MFHAS1 LRFN1 COG2 DYM CHST6 PICK1 PRKD3 FILIP1L KIF7 SLC32A1 EDC3 ARHGEF18 HERC4 DQX1 HOXA3 COX10 CAMSAP3 SLIT2 ZNF774 LRRC7 TRAPPC8 TRIM21 BRAP SIPA1L1 UHRF2 LTBP4 SPG11 ZNF700 IRS4 AHNAK GPR108 DMBT1 LCMT1 CPXCR1 C11orf52 KRTAP5-11 CTCFL CLASP1 GRIN2B LYN SCNN1G DENND4A NEK8 FBN1 SYN1 CIMIP2A RPS12 SYNGAP1 PQBP1 SOX11 SESN2 PRG4 CDKL5 SMARCE1 ZNF493 MYOT PAK3 SERINC2 DNAH2 KRTAP10-2 FHL1 DST OSBPL6 IL20RA ANKZF1 F8 CRY1 HSDL2 IFT70A FBXL20 PLCG2 HAS3 MED17 ELAPOR1 CATSPERE FBXW9 PCDHA13 MAP3K14 CKAP5 H2AC11 RASA3 MYT1L FDPS FOXC2 CORO1B COMP CD226 REG1B NLRP1 PEX11G ZNF93 CCHCR1 DISC1 AKR1C2 PSD4 IFI44 MSRB3 LAMP3 LCP2 KRTAP4-9 MYLK4 SFXN4 PHEX KCNH2 LGI1 MUC17 MTMR11 GABRA2 DENND2C LAMTOR2 PHKA1 CYP1A2 USP38 TMEM204 HTRA1 KRTAP4-6 EBAG9 NXNL1 IFRD2 H1-0 PDE1C ADGRV1 WFIKKN2 AMDHD1 ZNF141 ZNF91 MAP4K2 RTN3 FAM161B MFSD6 SYBU RERE TMTC4 PLG GABRR1 WDR59 ADRM1 KYAT3 ZNF831 MYH7B FBXW7 KDM4A IRF6 AR STEEP1 MPDU1 EIF4A1 DCAF1 ZFAND6 UMPS NMD3 REDIC1 ESYT2 B4GALT3 ZNF479 TIMM10 KIRREL1 CP NT5M LARP6 DNAH3 PBX2 ANKRD34A F11R CEP152 B3GALT1 PLXNB2 CAPN6 MAP1B HFM1 SMG6 EP400 CSNK1G1 RPS27A IL36R MC5R ITGA8 ZNF107 ANGEL1 KRTAP5-5 LPIN1 ABCD4 STK36 GAL3ST4 SPTA1 PRSS48 HPR FEZF1 MYO1F SIRPB2 AOAH ATG16L2 KRTAP10-5 ADCY2 OBSCN GPAT2 ELL PCSK4 TMEM132C EMX1 PEX1 DIDO1 PPP1CB CSRNP2 SRRM2 OR8I2 ZNF99 PRR15L COQ3 UAP1 GEMIN4 BMPR2 PTPN12 BUB1 RBP3 PLOD1 CLK3 ZNF14 CHGA OR3A2 GIGYF2 POLR3B POLR3G CLIP3 PASK RNF40 TCHP M6PR CARD11 ADAMTS2 ZNF738 HAUS5 NRXN1 SPTBN2 CTNNBIP1 DOK3 CRMP1 HLTF LYST ATP11B SMCP ARAP1 IPO13 ZZEF1 HORMAD1 PLA2G4A ENPP3 CYP21A2 BMI1 PTDSS2 OR52D1 PIP5K1A HABP4 KIF25 GRK2 TMEM120B STRN HSPA1L HPS1 DAP3 HGD NBPF10 B4GALNT2 NUAK1 MYLK ZNHIT6 PAPPA2 NAB2 FBN3 KALRN RPL6 TLCD3A PTCHD3 TEX10 VPS13A ZMYM1 MAST4 TMPRSS11D ATP2B1 NETO2 ACAN HOXA2 LMO1 H2AC20 KRTAP10-1 MEPE TXNIP TREML4 POU4F1 H4C6 NSDHL MRPL35 KIF13A GNPTAB ADAMTS17 THAP11 ILF2 NBEAL1 ADAMTS14 PRPF38A SLCO2A1 ATP5PB GIMAP8 DVL3 SLC20A1 CRYBG2 IMPG1 SMOX LRFN3 SHMT1 MFN2 ZNF708 DHX37 PGBD5 PLXNC1 NBPF20 KISS1R ZIC1 FBXO27 DIS3L PCDH11X SMC6 C2CD3 SCN11A DCHS1 ARHGEF19 CCDC125 RNF150 CDC73 OR8H2 THEM5 IGSF22 SYT12 GPCPD1 C1orf226 BRCA1 H2AC21 FRMPD3 STEAP1B TNS1 ZNF846 FKBP5 ABCD2 CSRNP3 MAP7D1 AP3S1 LAMTOR1 LRIG1 CDH2 DCLRE1C DACH2 GRIK3 ITGA4 PTPN14 PIK3CG ABCC9 HSPG2 SLITRK1 PLCE1 RAD54L MAP3K5 ZNF681 PON3 EIF2A CST9L WASF2 CFAP100 SSX3 NID1 BROX TRAF5 UBA1 CCDC77 SFTPA1 MAP3K15 TIE1 NR2E1 TPSAB1 HTT ZMYM4 IL5RA MUC2 SCO1 GTF2IRD1 SLCO3A1 DMAP1 PPP1R8 PPOX GPATCH2 NCAPH2 PDZD4 WIPI2 EPB41 CHD1 MYH15 NOS2 PAK1 RGPD4 PPP1R3A RASSF8 PTPRM FGL2 TOP2A MEP1B PML ZNF442 SSX1 ADAM15 RAB22A ACAP1 PITX1 SOX5 MLLT10 AZGP1 AVPR1B KRT36 MBTPS1 SFN RBM34 MRPS30 LRRC31 SLFN5 FLG ARHGEF2 OSBPL11 SLC2A3 KCNN3 CCDC85A FAM181A ARHGAP17 ZNF398 LNPEP DNAH11 CHRNB1 OVCH2 TMEM176B CRTC1 TYR GBX1 BLTP1 OS9 PXDN SCARF1 SLC35E3 TRPC5 CYP2C9 ZC3H7A RIN2 COL11A2 LRP1 UVRAG ZFYVE26 MMP19 STRA6 MTFR1 SMTNL1 MCM2 GPKOW PRR5L FGD6 GNB3 GSPT2 PEX12 AKAP4 TRIOBP CD44 CDHR5 TBX20 ZAN ZNF721 CHRNA5 EPHA5 INPP1 TCF20 WDR62 ASTN1 ZNF184 SYNPO CACNA1C EPPK1 CTNNA3 FERMT3 OR5H6 ZBTB4 PLEKHO2 KIF3B NEB NFATC3 TAT ANKRD13B FAM13A PTPN21 PHF3 ANKLE2 H2BC13 CCAR1 GLDC NTN1 RBM26 DDX24 ESPN PIGQ MPEG1 WDR17 SLC9A1 ABCA3 AATF CYP4Z1 OGDHL POU2F1 ACSS2 FBXO42 THAP12 PER3 HS2ST1 TACC2 HOXC4 STRBP BAIAP2L1 MTMR9 NFE2L2 NFKBID DOCK4 SLC38A3 CASD1 ADCY9 GABRP CPSF7 PPP1R10 FARP2 AZI2 RTL9 SFXN5 AQP2 SLITRK3 SMARCAD1 KRCC1 ZSWIM2 PRPF40B RYR2 AFF1 DHX32 FSTL5 VWA3A OPTC CCT2 USP4 FOSL2 SPATA7 PPFIA1 MBD6 ST13 BOC USP21 TCHH NPC1L1 PHF12 LCE1C TUBGCP2 STXBP4 ELOA2 HTR3A TNXB WDR3 FOXD3 ZNF680 WAC CLMN ADNP2 POLRMT MAOA MEGF6 CDH4 CTNS ABCC8 MAST3 CST2 CAT IWS1 MSH6 FASLG FKBP10 OLFM2 MDN1 SHROOM4 EHMT1 ACVR1C MMP12 SPDYA CDK5RAP3 KCNQ5 NPHP4 ALDH1A2 UBE2J2 CPN1 HOXD10 NCOR1 BSND PDE4A FRS2 FMR1NB ATRNL1 PNPLA3 CSMD2 ZFX ULBP2 PTCH2 PPCDC TIGD2 GATA1 ZFAND5 CRNKL1 CROCC RNF214 KMO IFITM3 FCRL2 PDE6B CTSS KIF21A SEPHS1 HRH2 CNTNAP5 SCN5A SBNO1 TNNT2 TGIF2 USP10 TAS2R14 PLEKHM2 ARMC3 GPATCH1 IGF1R GALNT10 LDHB PYGM IL33 RGS22 ATXN2 TRIM38 AGTPBP1 OR4C6 UXS1 CAGE1 ADPRS WARS1 AP3B1 TMEM132B STAT6 DAB1 FCHSD1 CA10 TXNDC2 PKD1 PRMT2IP NPVF TBC1D4 RWDD2A RPL27 IMPG2 YLPM1 B2M RBM10 TPM2 LINGO4 HEATR5B CACYBP MED19 AARS1 SLC44A4 GNS PTPRK EFCAB6 TRH MAP4 OR10K2 RAD23B PRSS3 ZNF687 TIGIT CYP20A1 TTC7B RGS3 ATP8A1 CASZ1 STK10 OR10X1 VPS13B ADCY10 OR4A16 TRPV4 TMEM43 OR6K3 PM20D2 RNMT MYF5 FAM53B HDLBP OR5AP2 ATP11A ATAD5 TMEM196 HLA-DPB1 TXNL4B MCM8 DNAJC1 GLG1 MOGS AHDC1 LYZL1 SBDS NPAS4 VEGFC ZNF484 POLR1A MSI1 MUC16 RNF182 MON1A NFAT5 LMBRD1 ALKBH2 TBC1D10C PKHD1 MMAB ATP8B4 CTSK RBM39 MESD MDC1 ORC4 SUPT6H U2SURP AKAP9 TNFRSF11A CRAMP1 ASPN APPL2 IFI16 TRIP4 EDIL3 DPF3 AP2B1 MEIOC RNF123 STK17B KDM4C LAMB3 TPRG1 SKIL EDNRA CDNF SELL MLPH KRI1 LRRC52 RFPL3 EGFL8 OR13C2 PRUNE2 PTPRZ1 OXER1 CHD4 SERPINE2 SLC29A4 PELI1 DNAH10 TPX2 KRTAP5-8 ADORA1 SPATA31G1 PPP2R5D ATXN1 NCR3 MCM7 MECP2 NBPF15 ZC3H14 DPEP2 LSS OR51D1 TUT4 ATP2B2 DSN1 HEY1 BBS1 TAF9 MRE11 DIRAS3 SEMA3B LINS1 CAMTA1 ALDOA SLC45A1 ZNF420 LCE1B NFYA MUC5AC PKP1 GAPDH ARHGEF11 OR2AG1 IKZF1 ZNF506 BTN3A3 SAA2 COL24A1 USP28 ZNF254 SACK1B LRRK2 ZNF540 GSTP1 KRTAP4-12 TNN SMYD4 NDST2 ARHGAP44 KLHL13 ARPC5 DZIP1L STOX2 HAS2 CDH23 GPC1 LRRC1 SIRPA PARP14 RELN BLTP3B PLCL2 TNRC18 MNDA EXOC3L4 TAP2 COASY OR51E1 LYSMD4 AQP12B ZNF366 TLR1 YIPF2 GEN1 PPFIBP2 HNRNPUL2 EPHB6 SENP6 ATP9A SRCAP MED12L ACTN4 CAPN12 OR2B2 SIK2 BTBD9 SNRNP27 ENOPH1 LAMA4 LIMK1 DCDC1 CKAP2L SPAG17 ADAM17 ERP44 DYNC2I1 SLC22A9 DLGAP5 CAVIN1 UGGT1 TICAM2 PPP1R15B EFCAB5 AFF2 BRPF3 TAS2R19 GBP4 PLBD1 IQCB1 KRT1 CNTN2 PRKCB PDZD2 CNTNAP2 GPR160 MAEL CDHR3 ANAPC1 OR6K2 GPM6A PCSK6 MCF2L ARIH2 POM121C ERCC5 LRRTM3 KRTAP5-4 KMT2D SEL1L2 MRPL19 ZNF652 OR10V1 ZBTB39 MAGEB18 CTTN HDAC9 C2orf78 PLIN3 ZP4 CA2 SLC5A5 TAAR5 CACNA2D2 ZNF786 PPM1A INTS3 TET3 SYT10 SPINK5 SIPA1L3 TAF1 FAM24A SEPTIN12 PHF21A SEMA4A GDF5 ASPM BTAF1 EDC4 CLDN9 THAP3 SH3YL1 ALG1 OR2A14 FRMPD2 CA14 OR7D2 PER2 DOCK11 GSTA3 GLS RBM6 TAF3 BRPF1 DHX33 BLM TOR1AIP2 DNAH8 GRAMD2A FMN2 MAGEC1 TCTN2 ITGA7 DYNC1H1 LTAP1 ZFHX3 PRKAG2 LMX1A GDF7 OR1S2 XPOT GRID1 SV2B STAB2 GADD45B EPAS1 SYTL2 BMP5 PYGB MYO18A ZNF638 UBR5 NAV3 GABRG2 TRIM7 PRB4 BMPR1B CKMT2 ZSCAN10 GJA1 MAML2 EIF3I CTAGE1 ICA1 RAB11FIP2 APOL6 DDIT4 DDX50 NPEPL1 MYO5C GPRASP3 CD209 HOMER2 SIGIRR HMG20B COL6A3 PLCG1 ATG9B MFAP3L TADA2A INPP5F ARHGAP30 CRNN TBC1D9B EPHA4 MMGT1 ATP13A1 TMPRSS11A PRAMEF1 PDPR NRCAM RIOK1 PSEN1 ATL2 CRB2 SPATA2L MFSD12 F13B PRKN RABGEF1 ACSL1 NUDT10 EPHA2 CLCC1 TRIM54 MAGT1 ANKRD13D GAB1 TTC12 ATP1A1 USH2A DMD SORBS1 TTR KDM4B PTPRU SHANK2 PALS1 BHLHE40 KRT83 ZNF675 GCN1 KLHL1 GATM USF3 ROGDI CCDC7 FOLR1 RLF P2RY4 MED1 AKAP3 CALD1 TMBIM1 AFF3 HDGF HMBOX1 CFAP90 SNTB2 NSD1 MYH9 CHST5 APRT ABCA12 ZFC3H1 FGFR1OP2 BMPER SI RFX3 PRRC2A IL1RAPL1 OR1S1 GPRASP1 ABCA4 IPO9 CACNA1G WDR36 H2BC5 ANKFN1 BAZ1B FIP1L1 PKD1L1 ARMCX6 GLCE COL19A1 MSH2 KLHDC7B AGAP6 UGT2B10 HIBCH FIRRM SLC26A8 SNIP1 LRP11 CDH7 CCDC88A ZNF318 EP300 TRIM14 OR2V2 CEP89 CORO7 ALS2CL L3MBTL3 SMCHD1 ARHGAP21 MYF6 CPPED1 GP1BA RRM2 RAB11FIP5 MUC6 CHSY1 ZC3HAV1 SOX10 S100B CTTNBP2 GALNTL5 TEKT5 CSPG4 RBM5 KIF27 NKAIN2 HMCN1 FSD1 KRT71 PRAMEF12 AADAT PPP4R3A DRC9 IMPA1 RGS19 ZNF384 TRIM40 NOM1 TRMU ARID4A DSEL ZPLD1 PCDH15 PSD OSBPL2 TRIM42 CDK14 CDC42BPG LMF2 PHACTR2 LIPF CDC42BPA RP1 DPP9 BTLA LLPH BLTP3A ZBTB38 HNF1B GIMAP5 RASGEF1A LGALS12 ZNF521 SENP2 PHC1 CCT7 SEZ6L2 PLXNA3 JAG2 RPS6KA1 SLC4A4 RNF216 HYAL1 SCN10A TSC2 ATP2B4 TPR PIP4K2C NIPAL2 TSPEAR FANK1 TMEM31 TOM1L1 ITGB3 TMEM51 GNL1 TDRKH PIK3CD NCOA1 HIVEP1 PPWD1 TAOK1 ATG2B LSAMP RAD54L2 DOT1L NOX1 FMNL3 KRTAP4-7 NECAP1 KSR2 GBF1 TFCP2L1 PPM1J ZNF563 TSPYL6 TASOR HSPA9 EGLN1 CALCOCO2 ARID2 LIN28A NCAN NCKAP1 HEXA TCF21 ZDHHC1 SPAM1 RIMS4 PATJ YOD1 ADAMTS6 EXOC6 OR5D16 ZBP1 DOCK10 JAK1 AKNA MAGEE2 PCF11 GPR148 FKBP4 FAM120B GPR19 GMDS MASTL CNOT10 AEBP1 OTUD4 HELB TMEM184A NIBAN1 OR7G1 PKP2 ELL3 COL3A1 ZNF394 GRIN2A KIF26B CEBPA DLG4 ASPH ROMO1 ESRRA HPGDS TEK SSH3 OR5W2 TAF9B EHMT2 CDCP1 DIXDC1 WDR44 KRT86 CRB1 MAP3K4 SLC4A3 ZNF827 PORCN ADCK2 DZANK1 PLEKHM3 LCE1E SLC38A2 MYO9A MRPL18 NCOA6 TSPAN8 ZNF844 RGP1 PCDHA6 KDM5B MEGF10 WNT4 TRIM56 ZNF276 RECK SUMO1 PELO STK33 ZNF626 ORC1 SPTY2D1 PMM2 PIK3CA CACNA1D SLC19A3 PPP1R12A CRTC2 CCL20 CDK12 BTNL2 CIMAP2 COG4 MTR AARS2 DNM1L ECT2L FLNC MTIF2 RNF14 HAX1 DEPTOR ST3GAL3 USP37 FBXL7 DHRS3 H2AC13 REXO2 TSPYL5 CDH13 UGT2B11 DDR2 NEXMIF PITRM1 PXK MYO1A TNS4 VGF EPHA8 PGK1 CD200R1 SNAP91 MAGEB6 MYO5A SCN8A CRIPTO MAP7D2 CDC27 ESR1 MRFAP1 FAM135B PAK2 MTRR CRYBG3 CUL4A SETD3 TBX19 GARIN4 ZHX1 ZNF385A REPIN1 CREBBP XRN2 ALDH6A1 TMEM164 CADM1 PCLO FNTA COL28A1 VARS2 CFLAR RCAN3 ZNF653 PROM2 DCN POLG FLVCR1 DUOX1 VDAC2 SLC7A14 CCDC198 XAB2 GTSE1 CRYGB GPR183 MTDH UBR4 RBBP8 DZIP1 PKD1L2 PDE4B ANKRD26 NCKAP1L ARHGEF3 TUFT1 PTPN13 ATAD2 ZEB2 BARHL2 AKR1C1 SUV39H2 PPP6R2 GON4L ECHDC1 DMXL2 TCEAL2 FOXL2 POTEC ZBTB8A TESMIN CACNA1E TCERG1L KCNU1 S100A1 EIF5A COL18A1 DDX46 INO80C EPC1 SERPINB11 CASP5 ACAP2 IREB2 C2 TNMD CASQ2 CCDC13 RASSF3 GPRC6A CD36 CDK11A ARID1A ACVR2A OR51F2 SLC26A3 MARK2 SEC14L5 MTTP ZNF518B ABTB2 TP63 ADGRB1 MON2 CHRNE PRUNE1 APOA4 HYDIN B3GALNT1 SGPL1 KCNA1 GALNT8 ANO9 TMOD2 MTHFR ALDH4A1 OPN1SW PGD FBXO24 GALNT14 NOP58 GCC2 PKDREJ TMF1 OBI1 TMEM132A RIPOR2 TRAP1 MYH3 ATRX OR5T3 ATRIP DEF6 GLI1 KRT35 ITPRID1 ECH1 DAAM1 LHCGR EIF4G1 EFEMP2 RPH3A EXOC8 SNTG2 SDHB CYP11B2 CTR9 MARCO ALCAM COL16A1 USP31 P2RX1 SLC16A14 REXO1 NUP210L ZNF862 RBM25 NEK4 ZNF676 SRRM3 KCNC1 SMG1 IARS2 VPS72 THRAP3 ANPEP SMC2 LZTS1 DLGAP3 MFSD2B SGO2 TUBA1B SOX3 COL4A6 TMEM131L ERV3-1 MED16 H2BC14 DLGAP4 MAGEH1 MBD3L1 LTBR CDK5R1 LRP2 SMC1A SEMA4B SLC44A1 POTEF DGLUCY CTSZ KAT2A HCN3 PRICKLE2 PARM1 COL1A2 BBS12 DOP1B CSMD1 IL12RB1 GLP1R KCTD13 PLCB4 LRIT2 PDILT RGS6 SHKBP1 SUPT5H SULT1B1 ELP1 POU3F1 S100A7A RBM17 USP54 ALOX5 TAS2R16 INTS1 EXOC1 THNSL1 FAHD2A PTCH1 UPF1 SVIP ZNF646 RB1CC1 AFF4 CAD HAAO JKAMP THEMIS ATP6V1E2 RAET1L ACO1 PLXNA2 COQ8A POTEA COL4A3 MAP7D3 NOB1 GDI1 MKNK1 LIG4 FLG2 CORO6 ADGRG6 MANBA PCDHA10 SCUBE3 CNTNAP1 SZT2 ARHGAP31 DPP4 PIGN UCHL5 PIWIL4 BLTP2 HRNR DTX3 RCSD1 ACLY KCNG1 DNMT3A PAX1 LARS1 HACL1 NOLC1 KCNE3 CABP1 PIAS3 H4C13 PRKDC CFAP65 JAKMIP3 OR5M10 ANKIB1 ATF7IP MGAT4C TOB2 DISP1 NCAPG OPA1 ST18 MOGAT1 SEMA3D ZNF43 VCP ZNF334 RNF32 TPCN2 ZNF148 TNIK VWA2 MCTP2 RANGAP1 TEX9 DCHS2 KIRREL2 FBXO45 TOR2A CLEC4G PLEC CHD3 FAT2 POLR1C TSC22D2 MOV10 BEND3 PSD2 HSPB8 ITGAV KRTAP5-10 ZNF607 ARAP3 CDHR1 CDK13 TEKT2 SOS1 MMRN1 TMC2 ABCC11 PALLD DSCAML1 ADH4 PLPP3 RNF168 GABPB1 PNPLA6 CBLN4 SPIN4 GANAB FAM151A RNF111 GJA9 MAN2B2 RASA1 SSBP2 KDM6B PRR21 PCNT ACSBG2 SLC22A13 SREBF1 PSPH OR9Q1 EVL UBQLN4 RGS17 CEP128 THSD4 FKBP9 SCRN2 NPAS2 VPS45 CDH12 ODAD2 OR5AR1 SSR2 PFKM KCNMA1 NUDC PCDHA4 ABCC6 SLC13A5 PODXL2 ABCF3 DOCK2 RGPD8 TEX13A TEX55 DNAH5 KCNQ2 ITGAE TAOK3 RHOA SIGLEC1 NPHS1 MCM9 MST1R OR5M3 KCNH3 DAZAP1 RBM33 SCCPDH FASTKD1 PHRF1 CUL9 FHOD3 KRT85 GLIS2 ARHGEF4 PJA1 KLHL4 RIPOR1 BAIAP3 NCF4 CENPE LARP1 DCAF12L1 MYCBP2 DOK5 NOTCH4 WDR6 GMPR CLEC4M PTEN PABPC5 PCNX2 FMO2 NCAPD2 NACA ZNF573 YIPF6 AHCTF1 FAM171A1 IRF2 TIMELESS PCDH9 PLAG1 FAT1 PEX5L SF3B2 ZNF117 TLR2 GTF2IRD2B TMEM202 NPC1 NEO1 ACADVL WAS RASGRP4 HELQ MPP2 UTP20 APOB DNTTIP2 KRTAP4-8 NRDC MAML1 TMEM169 BEND2 RP1L1 REST XPO6 MBTD1 FANCD2 VILL GPR179 TSHZ2 CHRM2 JAG1 LRRC10 IL15RA AKT2 UBN2 CRCP AOPEP TPCN1 E2F6 ZNF783 ZKSCAN2 UNC79 MUC5B SPAG4 CAPNS1 IGFN1 RPS10 NKAIN1 DCAF8 STAG2 ZFP57 KIF16B CABS1 ZFYVE16 ZNF429 CMYA5 TINAG TBC1D2B OAS1 PWP2 NXF3 CACNA1I FANCC KLHL6 JMJD1C LMAN2 EBI3 CAMK2G FNTB CNTNAP4 CHD5 LNP1 ANGPT4 DRC11 GHDC RMND1 LRBA PCYT1A SV2C FRAS1 MMEL1 CLDN6 SYNE2 RBM15 VCPIP1 MMP16 CEP72 CPS1 PSMD2 PPRC1 SUSD4 METTL13 FAM81B ANKFY1 DNAH7 VDAC3 ADAMTSL5 AK7 CUL4B MGLL WDR73 UGT2B4 ZNF358 FGF17 CEP104 GOLGA5 SAG CCNE1 XIRP2 ARHGAP24 ZNF830 NBEAL2 HJURP ANAPC4 LAMA3 FAM199X CERK SEMA4C GPR35 YAF2 DGKI H1-1 ZNF709 HECW2 PLAGL2 AHNAK2 NR5A2 ASNSD1 SLC34A1 GUF1 RARS2 CT47B1 SGCD SLC26A6 MINAR1 DDX11 CEP192 OR5D13 IGDCC4 PIWIL1 SAFB2 ACSL3 ZC3H12A CHRNA3 TGM4 ADSL GOLGB1 PACSIN2 GPRIN1 TAF5L FCRL6 CACNA2D1 SOX2 TMEM100 DCC ZNF512B MICALL1 RGL2 NECTIN3 CLCA4 ACOT12 NASP DGKD PLK4 JARID2 RHD BRCC3 HTR3E HLA-F KRTAP1-3 ZNF208 HMGCS1 TRPC3 SMIM29 CREBZF CLCN6 TNRC6A CELSR2 POC5 PLD2 ANKS1A IQGAP2 SORCS2 CEP78 RS1 TARDBP PCDHA12 DNAJC5G KRTAP10-6 CHRNB2 SLC34A2 ANKRD22 SDC2 MED31 SLC45A3 THSD7A ASH1L SNAI1 CNTN1 GPBAR1 YY1 DENND4B AGBL5 LCAT MMP26 TRIM17 ELOVL4 FGF2 TAAR6 GNPAT LEFTY1 KIF21B EHBP1 SLC39A5 UBC MYO10 BRD10 POU6F1 CNTN3 ZNF41 BIK OXSM ZNF594 LSM5 RNF7 MYO7B WDR75 CFTR ATG7 XAGE5 MUC13 TSGA10 KRTAP5-3 UTP25 RAB39B ARPP21 PGM1 TARS2 CHST4 MAP1LC3A TAS2R1 FGD4 BSN BAZ2A PDGFRB ZNF724 CAMLG BEST3 DERL1 TTBK1 KLRC1 SLC17A1 RAC1 CD320 FNDC3B POFUT3 ABI3BP ST3GAL5 HLA-A CCNB3 INTS4 HOXA4 SDK1 ATOH8 SLC11A2 KRT31 STK32B ART3 SHOC1 DRG1 OR4C16 ABCF1 PUM3 CORIN OR11A1 SERPINA3 RAD50 SHCBP1 TRIM59 YBX2 TNFRSF14 GRIP1 TXNRD1 EIF2B4 DNAH1 OR7D4 PRX KCND2 SYNE1 SPEN TTC17 ERBB4 NDST3 ORAI2 IMMP1L PREB DIO1 PSMC2 PRRG1 ZNF76 KRTAP5-1 CCT6A OR10J5 FCRL1 BCAP29 TANC1 ZXDC MAP2K5 NALCN ABCA13 DLD ATP1B3

Column: srep35270-s5.xls-cervix_0_1_hESC-Gene
Caption: Supplementary Table 1-4
Genes (1651): MYH15 PTPRM ADCY9 HABP4 SHANK2 INPP1 ZNF607 ZAN H2AC21 GALNTL6 APPL2 MTIF2 SIRPA SNTB2 ARID4A INTS3 GNL1 TNFRSF14 CPPED1 ARID1A NINL MUC6 SEC14L5 PTPN14 CCDC88A HTR3A NOB1 CARD11 GABPB1 ACSL1 TAF9B CTNNBIP1 ACAN SNRNP27 IGFN1 CRMP1 TAS2R1 JAKMIP3 HIBCH KRT35 KDM4A SLC26A3 DDX11 ZNF563 MTRR SCN10A UBC KRT85 CST9L JAG1 FOXK1 PIP4K2C NKAIN2 JAKMIP2 PDE4A IPO9 UGT3A2 CACNA1D SPAG8 SLCO3A1 GOLGA5 SCNN1G MPP2 H2BC14 DYNC1H1 IL5RA SYNE1 UGT2B10 DNAH5 TIE1 RECK FKBP4 HAS3 PSD2 PRB4 NEO1 TBX19 AMER1 DPF3 GUSB NUP54 PXK BRD10 SAG SESN2 PGAP2 FOXD3 ZNF774 SMG6 ITGAE IL12RB1 RIPOR2 STOX2 FKBP10 VWA2 DENND4B BTBD10 ATP2B2 BUB1 EIF3E MYO5C ZZEF1 APOB RNF182 XAGE5 FGD4 TMEM132B CRIPTO TAF9 DNM1L EDC3 RBBP8 NOS2 PNPLA3 BICD2 ZNF254 KCNMA1 CELSR2 HJURP CLEC4G BMP5 PCDHA4 TNN LRRC52 USP26 PSPH MASTL TNFRSF11A PIK3C3 RIOK1 EMX1 PARM1 FLG2 ECH1 AOPEP EIF5A DDX46 USH2A H2BC13 PARN DAPK3 CCNE1 TUT4 ANKS1A SLC26A6 EPB41 H1-1 IGF1R THRAP3 ELL RPS6KA1 UMPS MYF6 YTHDC2 KRTAP5-10 UBQLN4 DISC1 OR52D1 H2AC13 REXO2 FDPS CLIP3 NID1 YOD1 INO80C ZBTB4 FMN2 RALGPS2 ZNF708 UBA1 MFN2 SNIP1 NFATC3 POU2F1 RNF32 NR5A2 DOCK3 SUSD4 ADAMTS17 ZDHHC1 EP400 AATF YIPF2 LRRC1 KRTAP5-11 MAP7D3 TUB BARHL2 PKD1 KRT36 DGKD CAVIN1 MED31 ATG7 MANBA NPHS1 CACNA2D2 DNAH1 TLR1 LCE1D MOGS H2AC20 CCNB3 CDC42BPG TRAF5 OR7D2 TNNI3K ZNF93 TIGIT GABRG2 DCDC1 RS1 CNNM4 FHOD3 SEMA3B SOX2 EIF2B4 KALRN SPSB2 ALDH1A2 PLAGL2 CD58 RAD54L GEMIN4 ELL3 LMBRD1 FOXC2 IQGAP2 ANPEP RNF40 PTPN21 PKD1L2 MFSD12 CORIN UTRN EPHB6 ELP1 RFX3 TRIP4 CCDC125 GPC1 BLTP2 TMX3 ERCC5 SRRM2 KIRREL2 SIRPB2 AKAP9 NPY1R PRRG3 SLC45A3 SOX10 H2AC11 FASLG GJA9 ADSL MCM2 ZNF14 JKAMP TMF1 MUC5AC LPIN1 GPR35 TTN FBXO24 NPHP4 EPHA2 SLC19A3 SIN3A EGLN1 DAZAP1 SYNGAP1 MYO5A RAD23B WFIKKN2 ZNF462 MAGI3 SYTL2 CPN1 HSPG2 STRA6 HEY1 TMEM43 OR2D2 EHBP1 AHNAK TEX10 ATG2B HNRNPUL2 PNPLA6 DIS3L VEGFC E2F6 PPP1R10 GBF1 KDM4C IQCH CIMAP2 PLEKHM2 CST2 ARAP1 TPM2 GPRASP1 HRNR GABRP PPM1A NECTIN3 IFT70A DSP ADORA1 MMGT1 CHAF1A ZNF844 EIF2S1 SCN11A SIGIRR PRKN OGDHL ATP6V1E2 MMAB TRIM56 EPHA8 RABGEF1 MAML2 IQCB1 ZBTB37 CPS1 YBX2 ZC3H7A DCAKD LRP1 CYB5R2 FNTB EFCAB5 TXNL4B PML ATRX ZNF276 CORO1B SUPT5H NDST3 RBM15 CNOT10 SIPA1L1 KRTAP10-4 ATP5PB CCDC13 ZBTB39 ECPAS MUC5B ACLY TYW5 KRTAP5-8 ZHX1 PLA2G4A KRT1 TEX9 RSPO3 HOXC4 MGAM BTLA RFC1 KRT86 CDK5R1 CPZ BAZ1B AR HPGDS FIRRM CA14 STK17B LRIG3 THAP3 ABCA12 PRX CATSPERE CRB1 NEB HOXD10 PGD GLCE SUV39H2 SLC34A2 CAPS ZBTB8A MNDA ZXDC IMPA1 NBPF10 OR9Q1 FAM199X ALS2CL SLC4A3 SCO1 LRRK2 FAT3 ARHGAP31 AKR1C1 GTPBP2 TP63 FOLR1 DSCAML1 NBPF15 CHD5 LYZL1 APOA4 ADGRG4 CPSF7 GLIS2 EDA DRG1 POU3F1 SHROOM3 NCAPG PCDHA10 VPS72 TRIM17 CHST4 RPL6 BEST3 TIGD2 PCDH9 RMND1 RYR2 TRANK1 PEX19 B4GALT3 SLC11A2 FUT3 LMF2 MCTP2 PPP6R2 FAM81B ZSCAN10 ADAM17 SPAG4 SH3TC1 RIMS4 RANGAP1 CRTC1 AGAP2 GPATCH1 AVPR1B ADCY10 CRY1 KLHL34 DAB1 ALKBH2 LNP1 PLIN3 PRKAG2 RERE EBI3 TFCP2L1 RGS3 TTBK1 PDILT CHRNB2 CLCN6 PLEKHO2 DAP3 TSC2 SZT2 TCTN2 KIF18A TMEM204 LSS KRTAP4-8 PTDSS2 PER2 DGLUCY CIMIP2A LTAP1 CTNNA3 TEK SUMO1 STRN ZNF484 LDHB DYRK4 PABPC5 CFAP100 HPR PSEN1 ARIH2 SRD5A3 CADM1 ZFX STEEP1 MAP2K5 UGDH RAD50 CDC42BPA DPEP2 KRTAP10-5 IL37 FBXO27 CDCP1 IARS2 EIF2S3 ACADVL ANKFY1 STEAP1B CAPNS1 SPTY2D1 C11orf52 SPIN4 MAP4 PKP1 MLLT10 DLD GPR179 STAB2 ACSS2 PPP1R12A PDE1C DCAF4 JAK1 ANAPC4 RGS6 GPR108 THEM5 CUL4A CFAP90 MICALL1 GNS TEX55 MS4A14 NECAP1 SLC35H1 EP300 NAALADL2 GLI1 ATP9A FNDC3B RGPD4 SARM1 FGD6 KRTAP10-6 TLR2 ZNF358 MAEL PANK4 DHX32 DSG3 OR8U1 CSNK1G1 ZMYM4 PRR5L MOV10 ZC3H8 OR2V2 UHRF2 KCNH3 FCHO2 LINGO4 NCOR1 EFCAB6 LRRC40 NSUN7 MKNK1 RASA1 ST18 PPFIBP2 TMEM132A DMXL2 CLCA4 RASGEF1A SLC2A3 KDM4B PATJ SPINK5 HSPA9 KDM5A UBR4 VWF SCUBE3 ATAD2 MYLK4 PCDHA9 PLXNB2 DNAH7 BSND FILIP1L TMEM131L ERC1 PFKL RRM2 USP31 PUM3 TUBB3 CEP152 SMTNL1 PTCH1 DUOX1 MYLK PDE6B GP1BA SDHB BLTP1 LARP6 RBM10 SORBS1 CDKL5 ZFC3H1 LINS1 PDS5A MINAR1 TAOK1 SH3YL1 RICTOR HNRNPH1 NAV3 HNF1B HAX1 ZNF681 GPATCH2 CDK14 CCDC198 PKDREJ DENND4A AGMO MUC13 IRAG1 TRIP12 BRWD3 KSR2 PPP1R8 MRE11 DCAF1 S100A7A KDM6B DNAJC5G SPOPL BRAF RBM17 NBR1 HECW2 TMEM59L WNT4 DSN1 NEK4 SERINC2 KRTAP5-4 RASA3 DYSF PLXNC1 KMT2D RNF7 CASZ1 ANKFN1 DCAF8 ZNF721 NRDC HSPA1L FKBP9 PODXL2 COL3A1 UAP1 NCKAP1 OR7D4 KRTAP5-5 PLD2 CFLAR OR2A14 FAT4 SYNE2 CEP128 COL24A1 MEGF6 PCDH11X PTPRN2 AKR1C2 P2RX1 TCHP CHRNB1 ROCK1 PIWIL1 KCTD13 PDZD2 ZNF420 UBN2 MTMR11 ZFAND6 GAB3 PPCDC LAMTOR1 LCAT MAOA UXS1 IMMP1L OR5T3 SF3B2 HGFAC CT47B1 GCN1 DOT1L PCYT1A KNTC1 ZFP42 KRTAP5-7 OS9 XIRP2 EPG5 COL19A1 TAF3 ZNF830 FCRL6 PCSK4 OBSCN WASF2 PICK1 RBM26 HMGXB4 TOB2 CUL4B PKHD1 OXSM SUPV3L1 SREBF1 MYO7B ARPC5 SYN1 MECP2 PNISR PJA1 MYT1L CAPN12 GDF5 WARS1 ARHGEF7 GCM2 FMO2 MTR PCF11 COMP MMP26 MMP27 LEFTY1 PRMT2IP SCARF1 SRBD1 CPXCR1 SPEN MAGEB6 TDRKH RHCE GM2A CDH10 LRFN3 ASPN TAS2R16 CCS HOXC5 SYT12 STK32B CAD PTPRZ1 TRIM14 CEP104 MBD3L1 STAT6 RAC1 MED19 ABCA4 ZKSCAN2 FMR1NB AOAH TUFT1 CNTN2 CSMD2 AMDHD1 SLC22A13 PDE4B ZNF680 BTN3A3 ATG16L2 SGO2 CHST6 AMHR2 PELI1 KIF27 TMPRSS11A ADCY2 NAB2 ESYT2 DST SLC38A3 ZNF687 GALNTL5 CHRNE AHDC1 ROCK2 FAM47C LMX1A GSTA3 MSH2 ASH1L PIGQ APOBEC3B ZNF709 IL33 TPR PPOX NCAPH2 PXDN NLRP1 ALDH4A1 PCLO ADAM15 ABTB1 MED16 GNPAT MLPH INTS15 ORC1 PALLD DZIP1 KLHL4 ANKRD34A DYM BHLHE40 OR10V1 MYO1F ZNF141 ATP9B LMO1 XPO6 ITSN2 PPAT ZNF43 TMPRSS11D ZNF700 DDX24 ZFP57 CALCOCO2 ADAMTS14 CHRNA3 ZNF431 NPAS2 PER3 GRK2 MEP1B RFPL3 CEBPA SPATA31G1 GK TCF21 HEG1 RBM6 ZNF676 H2BC5 ADAMTSL5 NOLC1 ZNF738 TREML4 CEP89 DCHS1 WIPI2 FRMPD3 INTS4 CLK3 CEP85 CLCC1 ATP2B1 NCF4 PWP2 MAP3K15 PLCL2 ERP29 KIF21B MUC2 ZNF846 PEX11G LCE1E ARFIP1 NOL8 THAP11 MESD PSD SEZ6L2 CD209 ORC4 VARS2 BMI1 AZGP1 RBM25 FOXRED2 PRKCB ZC3H12A ZNF385A TSPAN8 CD320 XRN2 LRFN1 CDC27 KCNC4 GANAB PLOD1 KIF7 FAM161B USP21 ARHGEF19 PRR21 NR2C2AP KCNC1 CHKB SLC25A42 SCRN2 RTL9 KLHDC3 RGS17 GLP1R POC5 EGFL8 SPAG17 MPEG1 TMEM202 NETO1 OR5M3 MLXIPL BOC TSPYL6 OSBPL11 C2orf78 SLC44A4 INO80D TAF4 PPRC1 C2CD3 ABI3BP NIBAN1 RGPD8 SPATA7 PSD4 ILF2 NOP58 PRICKLE2 EIF3I SLC9A4 DLG4 TXNIP TCHH NPEPL1 OR8I2 PLAG1 ZNF76 TARDBP NCKAP1L NCR3 SNAI1 FBXO42 CXCL16 SLC35E3 INPP5F RAB22A CERK ASNSD1 HCN3 PLCE1 SI HACL1 SCN5A MAGEE2 LTBP4 FBXW9 PHRF1 MDC1 BIK RNF111 COL6A3 SUPT6H ESPN SVEP1 COASY ADD2 CEP97 CCAR1 HLA-DPB1 KRTAP1-3 DAAM1 CCDC77 PARP14 PIK3C2B TOR2A PLXNA2 DEF6 ZNF442 RBP3 THSD4 PRG4 GIMAP5 AKAP12 CBLN4 ZNF875 NASP RAB3D GATA1 TRIM38 FASTKD1 RB1CC1 MKI67 SMG1 DIO1 ANKRD13D CTTN TPRG1 GTF2IRD2B ERP44 PREB EPHA4 CREBZF FLVCR1 WDR3 SGPL1 REDIC1 HSDL2 STX16 ZNF521 PRAMEF1 COL18A1 GRIN2B PGM1 PRPF38A FMNL3 SLFN5 CDHR1 CEP78 HGD TMEM132C ELOVL6 CYP4Z1 COX10 DNAH8 GDI1 IL36R SERPINA3 SLC5A5 UGGT1 MAP7D2 TRIM40 LIG4 UTP20 TASOR CROCC FOXL2 M6PR VPS13A REXO1 TLCD3A HFM1 OR13C2 SYT10 PEX12 OPTC FBXL7 XYLT1 GABRR1 HDAC8 SLC29A4 TRIOBP SHOC1 VILL ATF7IP TIMELESS ELAPOR1 ERBB4 OR1S2 DDX3X WDR73 SNTG2 PHF12 SFI1 KRT31 DYNC2I1 GOLGB1 CKAP5 AKAP3 SLC16A14 CASKIN1 UPF1 CNDP2 RPS12 SPNS1 EHMT1 DNAH10 DLGAP4 TSHZ2 EDC4 CA2 BLM THAP12 NT5M SERPINE2 ZNF878 SORCS2 LRRIQ1 GCC2 NETO2 GRIK3 TBC1D10C CACNA1I F8 CEP72 PAX1 ZNF511 B2M PBX2 ADAM29 LONRF3 CDK11A HLA-A OR10X1 LRRTM3 IREB2 PRUNE2 LSAMP CHST5 SLC4A4 FEZF1 SPAM1 TESMIN IFITM3 YY1 ESR1 BAZ2A S100A1 IGSF22 NTN1 HMCN1 HTT MAST3 ITPRID1 OR2AG1 TEKT2 CDH13 NFE2L2 OR51E1 LAMTOR2 HIVEP1 CHSY1 LCMT1 KLHL13 GNB3 DDX52 ANKLE2 RBM5 CCDC7 TTF2 SIPA1L3 SLC32A1 OR51F2 KRTAP4-9 RGS19 EXOSC9 MBTD1 PAK1 CNTNAP4 ZNF429 WDR6 TMEM120B TUBGCP2 CDHR5 PLG PFKFB1 BBS12 FANCD2 KAT2A EIF4A1 STARD4 KRTAP4-12 RAI14 ST3GAL3 PYGB KRTAP9-8 TRH RNF214 INTS1 ALG1 MAGT1 RAB11FIP2 ZMYM1 OR10J5 ZNF318 ZNF792 H2BC26 CDK5RAP3 XAB2 DNAH3 JARID2 SSX7 LCE1B BTBD9 LRIT2 FBH1 RBM34 MFSD6 NUP210L IKZF2 OR10K2 RGL2 TADA2A CAMSAP3 MAST4 USP34 MON1A PROM2 FKBP5 FAHD2A TLX3 DEF8 TPX2 SLC20A1 ATP13A1 CKAP2L SDK1 FSD1 RCAN3 RAN ABCD2 ARHGEF18 AARS1 RASGRF1 TNNT2 SLITRK1 RAD54L2 ADH4 DLGAP3 MAP3K4 DTX3 PIP5K1A NXNL1 SGSM3 SLC44A1 PALS1 ATXN1 HMG20B ARHGEF3 TRIM21 MARCO CHDH STAG2 TEKT5 OR5M10 ZNF506 ROGDI CRAMP1 KLF10 FANCC PPP1R15B CSRNP2 USP28 ZPLD1 NOM1 CCT2 ZNF208 ROMO1 ARHGAP44 LCE1C ACTN4 SPIC ATP2B4 WDR59 KRI1 SOCS2 MRPL35 CACYBP GARIN4 GSTP1 HAS2 PRR15L LCT CD200R1 RBM33 ARHGEF6 CUL9 SOS1 DACH2 GLG1 FHL1 SPATA2L LYST PGBD5 ANKZF1 TMC2 OBI1 DOK5 CORO7 USF3 AZI2 MOGAT1 POLR1C TAS2R19 NBEAL1 SHROOM4 CA10 DCTN1 MAGEH1 ADPRS VPS45 PM20D2 RNF123 ZNF493 RASGRP4 KCNA1 CRYBG2 KRTAP5-1 BRCA1 BRAP PSEN2 IFRD2 ALDOA ITGA4 KLHDC7B MBTPS1 ST13 CD44 ZNF236 PIAS3 ZFP37 ZNF540 TRPV4 ZNF626 PRKD3 ZNF41 HELB NOX1 F13B CLMN NDST2 ANO9 PTPN13 ADNP2 HDLBP PRSS3 MYO9A RCSD1 MARK2 IFI16 FAM151A LIN28A OR7E24 EPHA10 LRRC7 KRT81 NOX3 TTC12 PTCHD3 ATP8B4 SENP6 CORO6 ANKRD30A CRNN FBXL20 RPH3A MAP1LC3A LAMA3 TRAP1 PMM2 TRMU PKNOX1 GHDC AKT2 STK33 ZP4 SAMD11 OR5AP2 SLC6A11 NEK8 ATAD5 KRTAP10-2 GMPR SOX11 IFT122 IMPG2 SHKBP1 LRFN2 CDC73 ARHGAP24 MC5R TBC1D8 WDR44 KRTAP10-1 LRBA USP37 FZD7 ABTB2 TRPC3 SLC9A1 GTSE1 FRAS1 GPKOW KCNJ8 NF1 NOTCH4 RPS10 ARPP21 CELSR3 CTCFL ANAPC1 STK36 OSBPL6 RPL27 TPSD1 AKNA LRP5 NFKBID DEDD ZNF99 SLC12A4 ZNF675 ACO1 TAP2 OR5W2 FLG CSRNP3 SSX1 SLIT2 ZNF91 KCNN3 FREM1 BMPR1B CAT PLBD1 DLC1 AARS2 KISS1R HOMER2 CDK12 PCNT RBM39 OR2B2 TUBA1B TP73 CAMLG PACSIN2 SLC22A9 MUC21 OVCH2 PTPRU MMP12 SEMA4A PPFIA1 ZNF512B CASQ2 TPSAB1 IRS4 ABCC11 RASSF3 SAFB2 OR2AG2 NUDC ASTN1 H1-0 FGA MAP7D1 TOP2A PPM1J GDF9 ZNF780A SP7 TMEM51 AQP12B MTHFR REST TBX20 RNMT VDAC2 MUC17 RGP1 ABCC6 ADAMTS9 OVCH1 LARS1 SMCP MRPS30 AMOT ABCA13 KRTAP5-3 ALCAM BMPR2 PHF21A CNTNAP1 PPP1R9A SV2B MYH9 APRT ALDH8A1 WDR62 LYSMD4 OR1S1 CRTC2 TTC29 CCPG1 ZNF653 CSPG4 LRRN4CL SEPTIN12 SOX5 ART3 WDR75 TSPEAR HS2ST1 CD226 TCF20 ALDH6A1 GLDC MED1 C12orf43 MAGEC1 ANKRD13B TGIF2 SPTBN2 PLCG2 GDF7 OR5AR1 CYP1A2 TAT COL16A1 VCP HAUS5 ZNF652 MYG1 ACACA MMEL1 DIRAS3 CPLX4 ABCF1 BTNL2 UVRAG MYOT SVIP SEMA4C ATP11A CLEC4M TBC1D2B NBPF20 ACOT12 TNRC6A PIK3CD TTC7B SPTA1 OR52N1 NKAIN1 OR6K3 C2 NCAN SFXN5 CASP5 DZIP1L CAMK2G POLR1A SSX5 POU6F1 UCHL5 TMOD2 DENND2C S100B HDAC9 DNAJC1 KRT71 DIXDC1 ELOVL4 PRAMEF12 BRPF1 MYO1A COQ8A CREBBP NPC1L1 TCEAL2 TNXB PPP4R3A MLLT3 MBD6 ABCA3 YIPF6 CACNA1E B4GALNT2 PHC1 ZNF724 PHEX DCP1A PRDM5 DCPH1 AFF1 XPOT MGAT4C SSH3 BDP1 GIPC3 OR4C16 RPSA2 DHRS3 PDZD4 OR51D1 ZNF384 CYP2C9 KDM5B LGALS12 LRP2 SV2C TAS2R14 PIWIL4 H4C13 CTR9 RHBDF1 ASPM AKNAD1 ARHGAP17 IPO13 DPP9 RIPOR1 IL15RA DMAP1 TAF5L BEGAIN VWA3A ATXN2 RNF168 KRTAP4-6 CARMIL2 CHGA MGLL ENOPH1 CLASP1 HS6ST2 CAGE1 RLF BTC MUC16 AGTPBP1 OR8H2 POLG SMC2 ATP1A1 AP2B1 OR7G1 PTCH2 HLA-F PTPN12 MST1R SLC45A1 TINAG PPP2R5D OR5D13 SFN MYO18A SMIM29 ZFAND5 CAMTA1 PYGM

Column: srep35270-s5.xls-eye_0_5_IMR90-Gene
Caption: Supplementary Table 1-4
Genes (141): PIGR ZNF567 NBAS THSD7B ATG12 ZNF714 TRIM54 GDF15 PDE4B SGO2 PUS7L PRICKLE1 KCNH4 ITLN2 AIM2 GNAQ PCYOX1 UBTF CGN SLC34A3 PCDHA9 GPNMB S1PR1 NBPF10 GNA15 PABPC1 BAP1 CLCC1 CITED2 FAM120A PLEKHA1 PCDH9 KCNQ5 USH2A MYBBP1A KCND2 SPATA20 PRPF6 NDOR1 ABCA3 DENND1A GBP1 TCHH RLN1 CIDEC ZNF337 FOXI2 CCDC33 SZT2 PRG4 ZNHIT6 ESF1 C20orf202 TYK2 LCE1B MAN2B1 COXFA4 KCNN3 OBSL1 ARID2 EPCAM CD55 SLC45A4 CEP350 ING3 RECQL MYO15A CDKN2A SPDEF PRDM2 NAGLU KRT83 ITPR3 IQGAP3 USP15 CSMD2 LRGUK AMOTL1 PCDH1 PIGO CHPT1 HELB PCLO OR10AG1 PXMP2 IL22RA1 PTPRC HNF1A EEF1D ZNF311 PDXDC1 GRIA1 FGFR1 MCL1 SCYL3 OR51I2 CFAP251 CNTNAP1 PLEKHG6 GPBP1 PAPOLB ARHGAP8 DDX41 TBX21 SNX7 ANKRD10 KLHDC8A WDR47 ITIH1 RNF2 PLEKHH3 CACNA2D4 FLVCR1 RAB5B HERC1 POLE RANBP6 PRR5-ARHGAP8 MET ZNF200 INTS4 TTBK1 C8orf82 EPPK1 SNX13 SESN2 SPAG9 ADSS2 VPS13D TLN1 FRG2C NRSN1 ESRP2 PUS10 OR5M3 AUTS2 TSFM HMCN1 TBX19 FLG SLCO1B1

Column: srep35270-s5.xls-eye_0_2_hESC-Gene
Caption: Supplementary Table 1-4
Genes (61): SPAG9 WDR87 NAGLU RANBP6 CDKN2A SZT2 PLEKHH3 CNTNAP1 TTBK1 SLFN13 MYBBP1A TLN1 CEP350 RLN1 ZNF560 TBX21 SNX7 KCNH4 VPS13D ZNF311 ZNF200 OBSCN CLCC1 PIGO PDXDC1 PEX14 GAS2L2 PRR5-ARHGAP8 ITPR3 ITIH1 PRDM2 USH2A LCE1B WDR47 IL22RA1 GNAQ TCHH MAN2B1 CGN CSMD2 NBPF10 SLC34A3 SESN2 SNX27 MLLT1 RYR1 TRPM6 TTN PRG4 KCNN3 ZSCAN12 ZNF714 AIM2 CIDEC EPHA2 NRSN1 GDF15 ARHGAP8 MYH8 ATP8B3 LRRC46

Column: srep35270-s5.xls-fallopian_tube_0_6_IMR90-Gene
Caption: Supplementary Table 1-4
Genes (55): MAP3K5 TNFRSF18 CAPG ALOX12 ZNF165 SHOC1 CHRND TCF7L2 CNTNAP3 KIAA0753 ACSM5 PDZD2 SMC5 CNTN4 LCP2 CLEC4F NEK4 POLR1A P2RY14 AHNAK KPRP METTL22 ANKRD52 TP53 SFMBT1 RBM41 C10orf71 SRP72 DCX HSD17B11 USP37 DMAP1 TAF1B ANO5 ILDR2 UHRF2 ZNF22 KIF4B DHX8 DNAH1 RGS16 PRDM8 DVL1 SLC6A9 BAZ2B HMGXB3 MTOR RASAL1 COLQ CTNNA3 SETDB1 CACNA1B SLFN5 ZEB2 LMBRD2

Column: srep35270-s5.xls-fallopian_tube_0_6_hESC-Gene
Caption: Supplementary Table 1-4
Genes (29): UHRF2 NEK4 CHRND SLC6A9 GDAP2 CLEC4F TNFRSF18 RGS16 RASAL1 MTOR COLQ ASPM KPRP TTN KNTC1 CNTNAP3 DMAP1 AHNAK TAF1B ROCK2 KRTAP5-5 METTL22 SFMBT1 ACSM5 SHOC1 CNTN4 DNAH1 SMC5 CACNA1B
